Paper: PMC6327640
Gene lists read by software from the paper's tables and supplementary files (Rummagene). Names were converted to human gene symbols, whatever the organism studied; row order is not kept.

Column: etm-17-02-1262.nxml--Gene
Caption: attributed to the numbers from 1 to 40, such as LYZ, LCN2 and EEF2 (**Table I**)  Informative genesFTH1P5MMP9HLA-ARPS5TALDO1RPL3CA2CEACAM8PFN1HLA-BPF4RPL35COX2IGLL3PBLVRBANP32BHLA-CRPL41PRG3
Genes (21): RPL9, RPS4X, MT-CO1, HBB, LTF, FTL, RPL30, UBB, HBM, MT-ND2, LYZ, DEFA4, LCN2, S100A12, RPL39, TPT1, TMSB4X, ACTB, EEF2, S100A9, RPS18

Column: etm-17-02-1262.nxml--Gene_1
Caption: attributed to the numbers from 1 to 40, such as LYZ, LCN2 and EEF2 (**Table I**)  Informative genesFTH1P5MMP9HLA-ARPS5TALDO1RPL3CA2CEACAM8PFN1HLA-BPF4RPL35COX2IGLL3PBLVRBANP32BHLA-CRPL41PRG3
Genes (21): PPBP, RPS17, RPL37, RNASE3, GAPDH, PRG2, ELANE, RPS3, CTSG, MT-ND4, RPL32, HMGN2, RPL27, RPL24, RPLP0, RPS2, RPL19, CLC, RPL23A, OAZ1, RNASE2

Column: etm-17-02-1262.nxml--Gene_2
Caption: attributed to the numbers from 1 to 40, such as LYZ, LCN2 and EEF2 (**Table I**)  Informative genesFTH1P5MMP9HLA-ARPS5TALDO1RPL3CA2CEACAM8PFN1HLA-BPF4RPL35COX2IGLL3PBLVRBANP32BHLA-CRPL41PRG3
Genes (21): UBC, RPL10A, AZU1, RPL8, TUBA1C, RPS25, MNDA, RPS7, CAMP, RPL11, RPL6, RPL29, RPL12, FAU, AHSP, MPO, HBD, NCOA4, RPL34, TMSB10, UBA52

Column: etm-17-02-1262.nxml--Gene_3
Caption: attributed to the numbers from 1 to 40, such as LYZ, LCN2 and EEF2 (**Table I**)  Informative genesFTH1P5MMP9HLA-ARPS5TALDO1RPL3CA2CEACAM8PFN1HLA-BPF4RPL35COX2IGLL3PBLVRBANP32BHLA-CRPL41PRG3
Genes (17): HLA-A, HLA-C, RPL3, ANP32B, RPL35, BLVRB, RPL41, MT-CO2, HLA-B, PFN1, CEACAM8, RPS5, MMP9, TALDO1, PF4, PRG3, CA2
